Paper: PMC11794662
Source: Rummagene, which extracts columns of genes from supplementary tables. Genes are given as human symbols even where the study used another organism, and not in the table's order.

Column: 41598_2025_Article_87242.nxml-Table_2-Number_of_genes_with_adjusted_p-value_p_0_05
Genes (23): EPHX1, BTG3, IL19, TUBA1B, IDI1, CAPN14, BCL2L15, ANKRD36C, HMCN1, ZBTB16, COXFA4L3, HCAR2, DPP4, HMGCS1, FST, CYBRD1, FBLN2, SCGB3A1, FDPS, PTPRQ, CLEC7A, MAFF, ITPRIPL1
